Paper: PMC7359597
Gene lists read by software from the paper's tables and supplementary files (Rummagene). Names were converted to human gene symbols, whatever the organism studied; row order is not kept.

Column: 40104_2020_475_MOESM1_ESM.docx-0-Gene2
Caption: microarray, quantitative analysis of caspase 3 (CASP3), chemokine ligand 5 (CCL5), interferon gamma (IFNG), IL-**1**  Additional file 1: Supplementary Table 1. Gene-specific primer sequences and PCR conditions. Supplementary Table 2. Modulation of KEGG pathway and biological processes in alveolar macrophages by PRRSV infection when pigs fed the control diet. Supplementary Table 3. Supplementation of capsicum oleoresin to PRRSV-infected pigs modulates KEGG pathway in alveolar macrophage of weaned pigs. Supplementary Table 4. Supplementation of garlic botanical to PRRSV-infected pigs modulates KEGG pathway and biological process in alveolar macrophage of weaned pigs. Supplementary Table 5. Supplementation of turmeric oleoresin to PRRSV-infected pigs modulates KEGG pathway in alveolar macrophage of weaned pigs
Genes (7): IFNG, IL7, CASP3, IL1A, GAPDH, CCL5, ACTB

Column: 40104_2020_475_MOESM1_ESM.docx-1-Gene_symbol
Genes (88): FGL2, CCL4, IL1A, CASP3, SELL, RHOF, CCL3L1, SAG, BIRC5, THBS1, TLR9, CD247, CD3E, VCAM1, CXCR6, SCARB1, NCOA1, IGFBP3, TLR6, CCR5, HIF1A, THBD, FYN, RIGI, CD46, LPL, GADD45G, RGS2, HSPA1A, SCD, PPARG, S100A6, TGFBR1, TLR4, S1PR5, ITGB3, IL10, RAB11A, CCL2, CCND2, F5, IFNG, PLAU, CYSLTR2, CD8B, FABP5, PPBP, SMAD1, GLIS2, CPT1B, ANGPTL4, TNF, AURKB, PLTP, NCOA2, TGFA, PECAM1, CCR1, ME1, CD2, MYC, CCL21, CDC20, ACVR1, B2M, CD3D, CD8A, ADIPOQ, DUOX2, FOS, FCN2, FOXN3, IL18, EPAS1, RAB32, CCNB2, HSP90AA1, SERPING1, MYD88, CAT, EGFR, CXCL9, CD3G, CCL5, TLR8, SPP1, FABP4, TGFB1

Column: 40104_2020_475_MOESM1_ESM.docx-2-Gene_symbol
Genes (10): BCL2L1, BID, HSD17B1, SULT1E1, CREB1, B2M, HSP90AA1, CASP3, CTNNB1, FASLG

Column: 40104_2020_475_MOESM1_ESM.docx-3-Gene_symbol
Genes (28): MYD88, DLD, S100A6, APP, CD74, HMGB1, TLR6, TLR4, IFI30, RAD18, TGFB1, CIDEB, C2, AURKB, TLR9, PHGDH, FCGRT, CDC25C, TMBIM6, PPP1CB, CD58, BIRC5, TNFRSF1A, PTTG1, CCL21, C3, DNASE2, ITGB2
